Paper: PMC8871389 (part 3 of 3)
Gene lists read by software from the paper's tables and supplementary files (Rummagene). Names were converted to human gene symbols, whatever the organism studied; row order is not kept.

Column: elife-70726-supp1.xlsx-U2OS_-_CPT_v_DMSO_-_INS-Gene_name
Caption: more after CPT treatment compared to only 29 proteins that aggregated less (Figure 2A, **Supplementary file 1**)  MS/MS datasets of aggregated and whole-cell lysate (WCL) protein fractions
Genes (1328): A2M A2ML1 AACS AAK1 AARS1 AARS2 ABCD3 ABCF1 ABCF3 ABHD14B ACACA ACADM ACADVL ACLY ACO1 ACO2 ACP1 ACSL3 ACTC1 ACTG1 ACTN1 ACTN4 ACTR1A ACTR2 ACTR3 ADAR ADH5 ADISSP ADRM1 AFG3L2 AGPS AHCY AHCYL1 AHNAK AHSA1 AIMP2 AK1 AKAP9 AKR1A1 ALDH18A1 ALDH1B1 ALDH2 ALDH6A1 ALDH7A1 ALDH9A1 ALDOA ALMS1 ALOX12B ALOXE3 ALYREF AMOT ANLN ANP32E ANXA1 ANXA11 ANXA2 ANXA5 ANXA6 ANXA7 ANXA8L1 AP1B1 AP1G1 AP2A1 AP2A2 AP2B1 AP2M1 AP2S1 AP3B1 AP3M1 APEX1 APOB APOBEC3B APOBEC3C APOD APOL2 APRT ARAF ARCN1 ARF1 ARF4 ARF5 ARF6 ARFGAP1 ARFGAP3 ARG1 ARGLU1 ARHGAP17 ARHGDIA ARHGEF2 ARL1 ARL6IP4 ARPC1A ARPC1B ARPC4 ARVCF ASAH1 ASAP1 ASNS ATAD3A ATG3 ATG4B ATIC ATP1A1 ATP2A2 ATP5F1A ATP5F1B ATP5MK ATP5PO ATP6V1A ATP6V1C1 ATXN10 AURKA AURKB AZGP1 B4GALT1 BAG2 BAG3 BAG6 BCLAF1 BLMH BLVRA BLVRB BMP1 BOP1 BPNT1 BRAT1 BTN1A1 BUB3 BZW1 BZW2 C2CD3 C3 CACYBP CAD CALML3 CALML5 CALR CAND1 CANX CAP1 CAPN1 CAPN2 CAPNS1 CAPRIN1 CAPZA1 CAPZB CARHSP1 CARM1 CASP14 CASP8 CAT CAV1 CBR1 CBX3 CBX5 CCAR1 CCAR2 CCDC138 CCDC14 CCDC22 CCDC77 CCN1 CCNB1 CCP110 CCT2 CCT3 CCT4 CCT5 CCT6A CCT7 CCT8 CD36 CD44 CD59 CDC37 CDC42 CDH20 CDK1 CDK5RAP2 CDSN CELF1 CEP120 CEP128 CEP131 CEP135 CEP152 CEP192 CEP250 CEP290 CEP295 CEP350 CEP55 CEP57 CEP57L1 CEP63 CEP68 CEP72 CEP78 CEP95 CEP97 CEPT1 CFL1 CHD4 CHD7 CHERP CHORDC1 CIP2A CIT CKAP4 CKAP5 CLIC1 CLIC4 CLPX CLTC CLU CMPK1 CNN2 CNN3 CNOT1 CNP CNTRL COIL COL16A1 COL1A1 COL1A2 COL4A1 COL4A2 COMT COPA COPB1 COPB2 COPG1 CORO1B CORO1C CORO7 CPA4 CPNE3 CRABP2 CRMP1 CROCC CS CSDE1 CSE1L CSK CSNK1A1 CSNK1D CSNK2A1 CSRP1 CST6 CSTA CSTB CT45A3 CTBP2 CTNNA1 CTNND1 CTPS1 CTSB CTSD CTSV CTTN CYB5R3 CYFIP1 CYRIB DAP3 DARS1 DARS2 DBN1 DBNL DCD DCPH1 DCPS DDX1 DDX17 DDX18 DDX19A DDX20 DDX21 DDX39A DDX39B DDX3X DDX41 DDX46 DDX47 DDX5 DDX6 DECR1 DEK DGKA DHRS2 DHX15 DHX30 DHX36 DHX9 DIAPH1 DIS3 DLG5 DLGAP5 DMBT1 DNAAF5 DNAH5 DNAJA1 DNAJA2 DNAJB1 DNAJC7 DNM1 DNM1L DNM2 DOK1 DPYSL2 DPYSL3 DPYSL4 DRG1 DRG2 DSC1 DSC3 DSG1 DSG2 DSG4 DSP DSTN DTX3L DTYMK DUSP3 DYNC1H1 DYNC1LI1 DYNLL1 ECHS1 ECM1 EDC4 EDIL3 EEF1A1 EEF1A2 EEF1D EEF1G EEF2 EFHD2 EFTUD2 EGFL7 EHD1 EHD3 EHD4 EIF2A EIF2AK2 EIF2B3 EIF2B5 EIF2S1 EIF2S3 EIF3A EIF3B EIF3C EIF3D EIF3E EIF3F EIF3H EIF3I EIF3L EIF3M EIF4A1 EIF4A2 EIF4A3 EIF4E EIF4G1 EIF4G2 EIF4H EIF5A EIF5B EIF6 ELAVL1 EMD EMILIN2 EML4 ENO1 EPPK1 EPRS1 EPS15 EPS8L2 ERCC2 ERH ERO1A ERP29 ERP44 ESYT1 ETF1 ETFA ETFB EVC2 EXOC1 EXOSC10 EZHIP EZR F13A1 FABP3 FABP5 FAM120A FAM133B FASN FASTKD4 FAU FBL FBN1 FBN2 FBXL18 FDFT1 FDPS FDXR FEN1 FERMT2 FGG FHL1 FHL2 FKBP3 FKBP4 FKBP8 FLII FLNA FLNB FLNC FN1 FOXK1 FSCN1 FTH1 FTL FUBP3 FUS FXR1 G3BP1 G6PD GAK GALE GALK1 GAMT GANAB GAPDH GART GCLM GCN1 GDF15 GDI2 GEMIN4 GEMIN5 GET3 GFPT1 GGCT GLRX3 GLS GLUL GM2A GMPS GNAI2 GNAI3 GNAS GNB1 GNB2 GNG12 GNL1 GOLGA2 GPC1 GPI GPRC5A GPS1 GPX1 GPX8 GRHPR GRSF1 GSDMA GSDMD GSDME GSK3B GSN GSPT1 GSTK1 GSTM3 GSTO1 GSTP1 GTF2I GTF3C3 GYG1 H1-0 H1-1 H1-10 H1-2 H1-4 H2AC20 H2AZ2 H2BC14 H2BC21 H3-3A H4C1 HACD3 HADHA HADHB HAL HARS2 HAT1 HBA1 HBB HDAC1 HDDC2 HDLBP HEBP1 HLA-A HLA-C HMGB1 HMGCS1 HMGN2 HMMR HNRNPA0 HNRNPA1 HNRNPA2B1 HNRNPA3 HNRNPC HNRNPD HNRNPDL HNRNPF HNRNPH1 HNRNPH2 HNRNPH3 HNRNPK HNRNPL HNRNPLL HNRNPM HNRNPR HNRNPU HNRNPUL1 HNRNPUL2 HP HP1BP3 HPX HS2ST1 HSD17B10 HSD17B4 HSDL2 HSP90AA1 HSP90AB1 HSP90B1 HSPA1B HSPA4 HSPA5 HSPA8 HSPA9 HSPB1 HSPBP1 HSPD1 HSPE1 HSPG2 HSPH1 HTATSF1 HUWE1 IARS1 IDE IDH1 IDH3A IDH3B IFT81 IGF2BP2 IGL IK IKBKB IL18 ILF2 ILF3 ILK IMPDH2 INPPL1 INTS11 IPO4 IPO5 IPO7 IPO8 IPO9 IQGAP1 ISG15 ISOC1 ISYNA1 ITGAV ITGB1 ITGB5 ITPA ITSN2 IVD IVL JCHAIN JUP KARS1 KHDRBS1 KHDRBS3 KIAA0825 KIAA1328 KIF11 KIF14 KIF15 KIF1A KIF20B KIF23 KIF2A KIF2C KIF4A KIF5B KIF7 KLC1 KLK5 KPLCE KPNA2 KPNA6 KPNB1 KPRP KRT18 KRT6B KRT76 LAMA3 LAMB3 LAMC2 LAMP1 LARS1 LAS1L LASP1 LCE2C LCN1 LCN2 LCP1 LDHA LDHB LGALS1 LGALS3 LGALS7 LIG1 LIMA1 LIMS1 LMNA LMNB1 LMNB2 LONP1 LPL LPO LRPPRC LRRC40 LRRC47 LRRC49 LRRC59 LSM12 LTBP1 LTBP4 LTF LUC7L2 LUC7L3 LYPLA2 LYZ MACROH2A1 MAGEA1 MAGEA4 MAGEB2 MAGEC1 MAGED2 MAGOHB MAP2K1 MAP2K2 MAP2K3 MAP3K20 MAP4 MAPK1 MAPK3 MAPRE1 MAT2A MATR3 MCM10 MCM2 MCM3 MCM4 MCM5 MCM6 MCM7 MDH1 MDH2 METAP1 METTL2B MFAP2 MFGE8 MIB1 MIF MIS18A MIS18BP1 MKI67 MRE11 MRPL38 MRPL39 MRPS27 MSH2 MSH6 MSN MTA2 MTF2 MTHFD1 MTHFD1L MTHFD2 MYBBP1A MYH9 MYL12A MYL6 MYLK MYO1B MYO1C MYO1D NAA10 NAA15 NACA NAP1L1 NAP1L4 NAPA NASP NAT10 NCAPD2 NCCRP1 NCOA4 NDC80 NDUFA10 NEK7 NES NFKB2 NHLRC2 NIN NIPSNAP1 NME2 NME7 NNMT NOG NOL6 NOLC1 NONO NOP2 NOP56 NOSIP NPEPPS NPM1 NPM3 NQO1 NSDHL NSF NSUN2 NTMT1 NTPCR NUBP1 NUBP2 NUCLEOLIN NUDC NUDCD1 NUDCD3 NUDT1 NUDT10 NUDT2 NUF2 NUMA1 NUMB NUP107 NUP155 NUP205 NUP88 NUP93 NUP98 NXF1 OAT OCIAD2 ODF2 OFD1 OGDH OGFR OGT OLA1 OSBPL10 OTUB1 OXSR1 P4HA2 P4HB PA2G4 PABPC1 PABPC4 PAFAH1B2 PAFAH1B3 PAICS PAK2 PALLD PARP1 PARP14 PARP9 PATJ PBK PCBP1 PCBP2 PCBP4 PCK2 PCM1 PCMT1 PCNA PCNT PDCD6IP PDHA1 PDHB PDIA3 PDIA6 PDLIM4 PDLIM5 PDLIM7 PDXDC1 PEBP1 PELO PELP1 PFKL PFN1 PFN2 PGAM1 PGAM5 PGD PGK1 PGM3 PGRMC2 PHB1 PHGDH PHLDB1 PIGR PIP PITPNB PKM PKN2 PKP1 PLAA PLAUR PLBD1 PLEC PLEKHA5 PLIN3 PLK1 PLOD1 PML PMVK PNN PNP POC5 POF1B POLD1 POLR2B POLR2E POR PPA1 PPFIBP1 PPIA PPIB PPIF PPIG PPIH PPM1G PPME1 PPP1CA PPP1CB PPP1CC PPP2CA PPP2R1A PPP2R1B PPP4R1 PRC1 PRDX1 PRDX2 PRDX3 PRDX5 PRDX6 PRKAR1A PRKAR2A PRKCA PRKD2 PRKDC PRKRA PRMT1 PRP4K PRPF19 PRPF31 PRPF38A PRPF38B PRPF40A PRPF6 PRPF8 PSMA1 PSMA4 PSMA5 PSMA6 PSMA7 PSMB3 PSMB6 PSMC1 PSMC2 PSMC3 PSMC4 PSMC5 PSMC6 PSMD1 PSMD11 PSMD12 PSMD13 PSMD14 PSMD2 PSMD3 PSMD7 PSME4 PSMF1 PTBP1 PTGES3 PTGR2 PTPN23 PTRH2 PWP2 PYCR1 QNG1 QRICH1 QSOX1 RAB10 RAB13 RAB1A RAB1B RAB3GAP2 RAB5C RAB7A RAC1 RACGAP1 RACK1 RAD50 RAE1 RALY RAN RANBP1 RANBP2 RANGAP1 RAP1B RAP2B RARS1 RB1CC1 RBBP4 RBM14 RBM25 RBM39 RBM4 RBMX RBP1 RDH11 RECQL RELA RFC2 RFC3 RFC4 RFC5 RHOA RHOC RIC8A RIN1 RNASE4 RNASE7 RNH1 RNMT RNPS1 RPL10 RPL10A RPL11 RPL12 RPL13 RPL13A RPL14 RPL15 RPL17 RPL18 RPL18A RPL19 RPL21 RPL22 RPL23 RPL24 RPL26L1 RPL27 RPL27A RPL28 RPL3 RPL30 RPL31 RPL32 RPL34 RPL35 RPL35A RPL36 RPL37A RPL38 RPL4 RPL5 RPL6 RPL7 RPL7A RPL8 RPL9 RPLP0 RPLP2 RPN1 RPS10 RPS11 RPS12 RPS13 RPS14 RPS15A RPS16 RPS17 RPS18 RPS19 RPS2 RPS20 RPS21 RPS23 RPS25 RPS27 RPS27A RPS27L RPS28 RPS3 RPS3A RPS4X RPS5 RPS6 RPS6KA1 RPS7 RPS8 RPS9 RPSA RRM2 RRM2B RRP12 RSL1D1 RSRC2 RTCB RTRAF RUVBL1 RUVBL2 S100A10 S100A11 S100A14 S100A16 S100A2 S100A7 S100A7A S100A8 S100A9 S100P SACK1D SAR1A SBDS SBSN SCGB1A1 SCRIB SCRN1 SCYL1 SEC13 SEC22B SEC23A SEC23B SEC23IP SEC24C SEC31A SEC61B SEH1L SEMA3B SEPTIN11 SEPTIN7 SEPTIN9 SERBP1 SERPINA1 SERPINA12 SERPINA3 SERPINB12 SERPINB3 SERPINB4 SERPINB5 SERPINC1 SERPINE1 SERPINH1 SF1 SF3A3 SF3B1 SF3B3 SFN SFPQ SGPL1 SH3GL1 SH3GLB1 SHCBP1 SHMT2 SHPRH SHROOM3 SLC25A1 SLC25A10 SLC25A13 SLC25A3 SLC25A5 SLC25A6 SLC38A12 SLK SLURP1 SMAD3 SMARCA5 SMARCC1 SMC2 SMC4 SMCHD1 SMN1 SMTN SND1 SNRNP200 SNRNP27 SNRNP40 SNRNP70 SNRPD1 SNRPD2 SNRPD3 SNRPE SNRPF SNRPG SNRPN SNU13 SNX1 SNX18 SNX2 SNX3 SNX5 SNX6 SNX8 SON SP100 SPAG5 SPEN SPICE1 SPR SPRR1B SPRR2B SPRR2D SPRR2E SPRR4 SPTAN1 SPTBN1 SQSTM1 SRCAP SREK1 SRM SRP14 SRP54 SRP68 SRP72 SRP9 SRPRB SRRM1 SRRM2 SRRT SRSF1 SRSF10 SRSF11 SRSF2 SRSF3 SRSF5 SRSF6 SRSF7 SRSF9 SSB SSRP1 SSX2IP ST13 STAT1 STAT2 STAT3 STIP1 STON2 STRAP SUB1 SUCLA2 SUCLG1 SUCLG2 SUGT1 SUMO2 SUPT16H SYNCRIP TAF15 TAGLN TAGLN2 TALDO1 TARDBP TARS1 TBC1D31 TBCB TBCE TBL3 TCOF1 TCP1 TCP11L1 TF TFAM TFB1M TFRC TGFB1 TGFB2 TGM1 TGM2 TGM3 TGM5 THBS1 THRAP3 THY1 TIGAR TIMP3 TIPRL TJP2 TK1 TKT TLN1 TMEM168 TMEM33 TMPO TNC TNPO1 TOMM34 TOP1 TOP2A TPI1 TPT1 TPX2 TRA2A TRA2B TRAP1 TRIM25 TRIM28 TRIP12 TRIP13 TRIP6 TRMT10C TSFM TSG101 TSLIG3B TST TTC4 TTF2 TTLL11 TTLL12 TTLL5 TTN TUBA1A TUBA1B TUBA1C TUBA3E TUBA4A TUBAL3 TUBB TUBB2B TUBB3 TUBB4B TUBB6 TUBB8 TUFM TWF2 TXN TXNDC17 TXNDC5 TYMP TYMS U2AF1 U2AF2 U2SURP UAP1 UBA1 UBA5 UBA6 UBE2D3 UBE2L3 UBE2M UBE2V1 UBE2Z UFD1 UGDH UGP2 UMPS UNC13D UNC45A UPF1 UQCRC1 USO1 USP11 USP14 USP48 USP5 USP7 USP9X VAPA VARS1 VASP VAT1 VCL VCP VDAC1 VDAC2 VIM VPS28 VTA1 WASHC5 WDR1 WDR18 WDR36 WDR90 WIPI2 WRAP73 XDH XPO1 XPO5 XRCC5 XRCC6 XRN2 YARS1 YARS2 YBX1 YES1 YKT6 YTHDF2 YWHAB YWHAE YWHAG YWHAQ YWHAZ ZC3H11A ZC3HAV1 ZG16B ZRANB2 ZW10 ZYX

Column: elife-70726.nxml--Target
Caption: fractions of HEK293T cells treated transiently with chemical agents targeting the indicating proteins (see **Table 1**)  Genotoxic drugs used in this studyTOP1TDP1TOP2ATMPARP1-3ATR
Genes (5): ATM ATR TDP1 TOP1 TOP2A
